Gene lists read by software from the paper's tables and supplementary files (Rummagene). Names were converted to human gene symbols, whatever the organism studied; row order is not kept.

Genes (2145): AACS, AAMDC, AARSD1, ABAT, ABCA1, ABCA8, ABCC8, ABCG2, ABHD14B, ABHD16A, ABHD3, ABI3BP, ABRACL, ABTB1, ACAD11, ACADVL, ACAT1, ACBD4, ACBD6, ACCS, ACER2, ACKR3, ACP3, ACP6, ACSL1, ACSL6, ACSS2, ACTA2, ACTBL2, ACTR5, ACVR1C, ACVR2B, ACY1, ADAM11, ADAM12, ADAM21, ADAM23, ADAM32, ADAMTS1, ADAMTS16, ADAMTS7, ADAP1, ADAP2, ADAT1, ADD3, ADGRA2, ADGRG2, ADGRL1, ADIPOR1, ADM, ADM5, ADNP, ADORA1, ADORA2B, ADRB2, ADSL, ADSS2, AFTPH, AGA, AGBL5, AGPAT5, AGRN, AHCYL1, AK7, AKAP5, AKAP7, AKAP8L, AKR1A1, AKR1C1, AKR1C2, AKR1C3, AKR7A2, ALDH1A1, ALDH1L1, ALDH7A1, ALDH8A1, ALG14, ALG2, ALG9, ALKBH3, ALOX5, ALPK3, ALX1, AMBN, AMER1, AMH, AMOTL2, ANAPC13, ANKFY1, ANKHD1-EIF4EBP3, ANKRD1, ANKRD12, ANKRD16, ANKRD23, ANKRD24, ANKRD26, ANKRD29, ANKRD52, ANKS6, ANO7, ANP32B, ANTKMT, ANTXR1, ANXA2, ANXA4, AOC3, AP1AR, APAF1, APC, APEH, APH1B, APLP2, APOBEC3D, APOC1, APOL2, APP, APRT, AQP3, AQP4, ARC, ARHGAP20, ARHGAP24, ARHGAP28, ARHGAP31, ARHGAP33, ARHGDIA, ARHGEF16, ARHGEF28, ARHGEF37, ARHGEF5, ARID1A, ARK2N, ARL10, ARL4C, ARL5B, ARL6, ARL6IP1, ARL6IP4, ARMC5, ARPC2, ARSJ, ASF1B, ASIC1, ASPH, ASPM, ATE1, ATF3, ATF7IP2, ATG10, ATG16L2, ATG4A, ATN1, ATOSB, ATP13A1, ATP1B2, ATP2B4, ATP5MC1, ATP6AP1, ATP6V0A1, ATP6V0C, ATP7A, ATP9B, ATRX, ATXN10, ATXN7L2, AUH, AUTS2, AVEN, AZI2, B3GAT3, B3GNT2, B3GNT3, B3GNT8, B4GALT4, B4GALT7, BABAM1, BAHCC1, BAMBI, BATF3, BBS1, BBS2, BBS4, BBX, BCAP29, BCAT2, BCHE, BCKDK, BCL10, BCL11B, BCL2L11, BCLAF1, BCORL1, BECN1, BEX4, BHLHE40, BHLHE41, BICD1, BICDL1, BICRA, BLTP2, BMAL2, BMP3, BMPR2, BNC2, BNIP1, BNIP3, BOD1, BRCA2, BRD1, BRD4, BRME1, BROX, BRWD3, BSN, BST2, BTBD19, BTBD8, BTBD9, BTN2A1, BUD23, BZW1, C11orf96, C12orf75, C12orf76, C19orf81, C1GALT1, C1R, C1RL, C1orf50, C20orf96, C22orf39, C2orf68, C2orf72, C3orf80, C5AR1, C5orf22, C6orf141, C7orf25, C8orf33, CA2, CAAP1, CAB39L, CABYR, CACNA1D, CACNA2D3, CADM4, CALCB, CALCRL, CALM3, CAMK1, CAMK2B, CAMK2D, CAMKMT, CAMSAP3, CAND1, CAND2, CANT1, CANX, CAP2, CARF, CARM1, CARNMT1, CASZ1, CATSPERG, CAVIN4, CBFA2T3, CBFB, CBLN1, CBS, CBX3, CBX6, CBY1, CCBE1, CCDC117, CCDC136, CCDC167, CCDC178, CCDC25, CCDC40, CCDC57, CCDC59, CCDC74A, CCDC74B, CCDC88A, CCDC9, CCDC90B, CCN2, CCNF, CCNG1, CCNH, CCNJL, CCNT2, CCNY, CCNYL1, CCR6, CCS, CCZ1, CD151, CD1D, CD2AP, CD44, CD83, CD99L2, CDC14A, CDC14B, CDC16, CDC23, CDC45, CDC5L, CDCP1, CDH11, CDHR1, CDK17, CDKN1A, CDKN1C, CDKN3, CDON, CDR2L, CELF5, CELSR3, CENPC, CENPF, CENPM, CENPV, CEP15, CEP41, CEP89, CERK, CERS1, CERS2, CERS4, CERS5, CFAP221, CFAP263, CFAP36, CFAP43, CFAP44, CFAP91, CFD, CFDP1, CFH, CFHR1, CHCHD10, CHD1L, CHD5, CHEK2, CHGB, CHMP4A, CHN1, CHODL, CHPT1, CHST7, CHST8, CHSY1, CIB1, CIB2, CIC, CISD2, CKB, CKLF, CKMT1A, CKMT1B, CLASRP, CLCA2, CLDN15, CLEC11A, CLEC4A, CLIC4, CLIC5, CLIP3, CLK1, CLK2, CLMN, CLPB, CLSTN2, CLTB, CLTCL1, CLU, CMBL, CMTM4, CNFN, CNN3, CNNM3, CNOT6, CNOT7, CNPPD1, CNPY2, CNPY3, CNTN1, CNTNAP3, COA8, COBLL1, COG2, COL11A2, COL12A1, COL1A1, COL21A1, COL23A1, COL26A1, COL27A1, COL3A1, COL4A3, COL4A4, COL4A6, COL6A2, COLQ, COMMD10, COMMD4, COMTD1, COPA, COPS7A, COQ10B, COQ4, COQ6, CORO2A, COX14, COX5A, CPEB2, CPEB3, CPLX1, CPNE2, CPNE4, CPNE7, CPPED1, CPS1, CPVL, CR2, CRACD, CRAT, CREBL2, CREBRF, CRTC1, CRYBG2, CRYL1, CSDC2, CSE1L, CSF1, CSNK1G1, CSRNP3, CSRP2, CSTF2, CTBP2, CTH, CTPS1, CTSD, CTSK, CTXN1, CXCL5, CXCL8, CXCR4, CXorf38, CYB561, CYB5A, CYB5D2, CYB5R1, CYBRD1, CYFIP2, CYGB, CYP26A1, CYP27B1, CYP27C1, CYP4F22, CZIB, DAZAP1, DBNL, DBT, DBX2, DCAF10, DCAF4L1, DCAF6, DCBLD2, DCN, DCPH1, DCUN1D1, DCUN1D4, DDB2, DDHD2, DDIT4, DDIT4L, DDR1, DDR2, DDX19B, DDX25, DDX60, DEAF1, DEMA1, DENND2A, DENND4B, DENND5A, DENND6A, DEPP1, DFFA, DGAT2, DGCR6, DGCR6L, DGLUCY, DHDDS, DHRS11, DHRS13, DHRS2, DHX29, DHX33, DHX9, DICER1, DIP2C, DIRAS2, DISP2, DKK1, DLL1, DLX2, DLX3, DLX4, DLX5, DMAC1, DMAC2, DMKN, DMTN, DNAI3, DNAJB14, DNAJB9, DNAJC13, DNAJC16, DNMT3A, DNMT3B, DNPH1, DOCK8, DOHH, DPCD, DPH5, DPH6, DPM1, DPM2, DPP4, DPY19L4, DPYSL2, DPYSL3, DRAM1, DRC8, DTNB, DTX3L, DUS1L, DUS2, DUSP2, DUSP5, DYNC1I1, DYNC1LI2, DYNC2H1, DYNC2LI1, DYNLT1, DYNLT2B, DZIP1L, EAF1, EBF1, EBF4, EBNA1BP2, EBPL, ECI1, ECSIT, EDNRB, EEF1AKMT3, EFNA3, EFNB2, EFNB3, EFTUD2, EGLN3, EGR1, EHD3, EIF2B1, EIF2B2, EIF2B3, EIF2D, EIF3B, EIF3K, EIF4EBP2, ELOVL6, ELP2, ELP6, EMC10, EMC9, EMG1, EMID1, EMSY, ENO2, ENOX2, ENPP2, ENPP5, ENSA, ENTPD2, ENTPD4, EPAS1, EPHA3, EPHA4, EPHA7, EPHB6, EPHX2, EPS15, EPSTI1, ERAP2, ERCC6, ERGIC2, ERICH1, ERN1, ERV3-1, ESD, ESPL1, ETFB, ETFRF1, ETHE1, ETV4, ETV5, ETV7, EVL, EWSR1, EXD3, EXO1, EXOC1, EXOC4, EXOSC3, EXPH5, EXTL2, EXTL3, EYA4, EZH1, FAAH2, FAAP100, FADS1, FADS3, FAF2, FAH, FAHD1, FAHD2A, FAHD2B, FAM111A, FAM114A2, FAM135A, FAM162A, FAM193B, FAM20B, FAM53B, FAM86B1, FANCC, FANCD2, FAT4, FBLN5, FBLN7, FBN1, FBN3, FBXO10, FBXO17, FBXO4, FBXO41, FBXO44, FBXW8, FBXW9, FCGR2A, FCHSD1, FDXR, FECH, FEZ1, FGF13, FGF19, FGF23, FGFBP1, FGFR2, FGFR3, FGFRL1, FHDC1, FHIP2A, FHIP2B, FHL1, FHL2, FHOD1, FIBIN, FIBP, FIZ1, FKBP1A, FLNA, FLOT2, FLT1, FLT3, FLVCR1, FN1, FNBP4, FNDC3A, FOS, FOSB, FOSL1, FOXA2, FOXB1, FOXF1, FOXP2, FRMD4A, FRMD5, FRMPD2, FRMPD4, FRRS1, FSTL1, FSTL3, FSTL4, FTSJ1, FUBP1, FYCO1, FZD7, G2E3, GAA, GABBR2, GABRD, GAD1, GADD45A, GAL3ST4, GALK1, GALNT3, GALNT7, GALT, GAMT, GAR1, GAREM1, GAS1, GAS2L1, GAS7, GASK1B, GATA3, GATA6, GBX2, GCA, GCH1, GCSH, GDAP1, GDE1, GDF1, GDF10, GDF11, GDF15, GDI1, GEM, GEMIN2, GEMIN8, GEN1, GFRA1, GFUS, GIGYF1, GINS4, GIPC1, GIPC3, GJA1, GJA5, GJB2, GJD3, GLB1L3, GLCE, GLDC, GLI2, GLIPR2, GLS2, GLTP, GLUL, GMFB, GMPR2, GNAO1, GNAQ, GNG2, GNG7, GON7, GP1BA, GPAA1, GPATCH4, GPC4, GPD2, GPR153, GPR155, GPR19, GPR50, GPRASP3, GPRIN1, GRAMD1C, GRAMD2B, GRB10, GREB1, GREB1L, GRHL1, GRIA3, GRIA4, GRIN2C, GRK5, GRPEL2, GRTP1, GSDME, GSE1, GSS, GSTK1, GSTO2, GTF2H3, GUSB, GYPC, H1-2, H2BC12, H6PD, HACD1, HACL1, HADH, HAP1, HAS2, HAUS2, HAUS4, HBQ1, HCFC2, HCN2, HCN3, HDAC3, HDDC2, HDGFL3, HDIP1, HECTD1, HELLS, HEMK1, HERPUD1, HES6, HEXA, HEXB, HEY1, HFM1, HINT1, HINT2, HINT3, HIP1, HLA-DQB1, HLA-DRA, HLA-DRB1, HLA-DRB5, HMBOX1, HMGCL, HMGCLL1, HMGN1, HMOX1, HNRNPA3, HNRNPUL1, HOMER1, HOMEZ, HOOK3, HOXA4, HOXA5, HOXA9, HOXB2, HOXB3, HOXB6, HOXB7, HOXC6, HOXD10, HOXD11, HOXD4, HOXD9, HPGD, HPS1, HPSE, HSD11B1L, HSD17B1, HSD17B14, HSD17B7, HSD17B8, HSF2BP, HSPA12A, HSPA14, HSPB1, HTR1D, HTR6, HTRA3, HUS1, ID2, ID4, IDH2, IDNK, IFFO1, IFI27, IFI27L1, IFI27L2, IFI35, IFI6, IFIT1, IFIT2, IFIT3, IFITM1, IFT22, IFT54, IGF2, IGFBPL1, IGHMBP2, IGLON5, IGSF1, IGSF3, IGSF8, IKBIP, IKBKE, IL11, IL13RA1, IL15, IL15RA, IL18, IL6R, ILK, IMMP2L, IMP4, IMPA1, IMPA2, IMPACT, INHBB, INO80D, INPP4B, INPP5D, INPP5E, INSIG1, INTS11, INTS2, INTS4, IP6K2, IPCEF1, IPO11, IPO4, IPO7, IQCB1, IQGAP2, IRAK1, IRF6, IRF8, IRF9, IRS2, IRX3, IRX4, IRX6, ISCA1, ISG15, ISG20, ISL1, ISM1, ITGA2, ITGA3, ITGB1BP1, ITGB4, ITIH4, ITPA, JAG2, JAGN1, JAKMIP2, JDP2, JPT1, JUND, KANK3, KATNB1, KCNAB3, KCNC3, KCNE4, KCNH2, KCNK2, KCNMA1, KCTD10, KCTD12, KCTD17, KCTD6, KDELR1, KDF1, KDM1B, KDM5B, KDM7A, KIAA0232, KIAA0319, KIAA0408, KIAA0930, KIAA1191, KIAA1549, KIAA1586, KIF17, KIF18B, KIF1A, KIF23, KIF26A, KIF26B, KIF5C, KIFC3, KIRREL1, KISS1R, KIT, KITLG, KLF4, KLF6, KLHDC2, KLHDC9, KLHL15, KLHL17, KLHL22, KLRC2, KLRC3, KLRG2, KPNA3, KPNA4, KPNA6, KRCC1, KREMEN2, KRTAP19-1, KXD1, KYAT1, L3HYPDH, L3MBTL3, LAMC3, LAMP2, LAMP5, LAPTM4A, LARGE1, LARP1B, LATS1, LCOR, LDAH, LDHA, LDHC, LDLRAD4, LDLRAP1, LETM1, LGALS3BP, LGALSL, LGMN, LGR5, LHFPL6, LHPP, LHX8, LIAT1, LIMS1, LIN28B, LIPH, LMAN1, LMAN2, LMBR1, LMTK2, LMX1B, LOC728392, LOXL2, LPCAT3, LRCH4, LRIT3, LRRC34, LRRC61, LRRC73, LSAMP, LSM7, LSMEM1, LSS, LYG1, LYPD1, LYSET, LZTS1, MACROD1, MAD1L1, MAFB, MAGED1, MAK16, MAMDC4, MAN2A1, MAN2B1, MAN2C1, MANEAL, MAOA, MAOB, MAP1S, MAP2K6, MAP3K13, MAP3K2, MAP3K5, MAP3K7, MAP9, MAPK15, MAPK8, MAPK8IP2, MAST3, MASTL, MAT2B, MATK, MBD6, MBLAC2, MCAM, MCCC1, MCF2, MCTP2, MDC1, MDH1, MDK, MDM2, MECR, MEGF11, MELTF, MERTK, METTL22, METTL4, MEX3A, MEX3B, MEX3D, MFGE8, MGAT5, MICA, MICB, MICU2, MICU3, MIDN, MIEN1, MIGA1, MIGA2, MIMS2, MINDY1, MINDY3, MINK1, MIPEP, MIPOL1, MKI67, MKRN1, MKS1, MKX, MLXIPL, MME, MMP14, MMP17, MMP2, MMS19, MNMIP1, MOAP1, MOB3C, MOCOS, MORC4, MORN1, MORN4, MOSPD1, MPI, MPLKIP, MPND, MPZL3, MRAP2, MRC2, MRM1, MRPL21, MRPL45, MRPL48, MRPL58, MRPS15, MRPS16, MRPS18A, MRPS28, MRPS35, MSI2, MSL1, MSRB3, MSS51, MSTN, MT1F, MT2A, MTCL3, MTDH, MTERF1, MTF1, MTF2, MTFP1, MTG1, MTHFD2L, MTIF2, MTMR3, MTMR9, MTOR, MTRF1L, MTX3, MVB12A, MX1, MXD1, MXI1, MYBL2, MYH3, MYLIP, MYO19, MYO5C, MYRF, N4BP1, N4BP2, NAA10, NAA38, NAA60, NAALAD2, NABP1, NACC2, NADSYN1, NAGA, NANP, NANS, NAP1L2, NCAM1, NCAPH2, NCEH1, NCKIPSD, NDRG1, NDUFAF2, NDUFAF8, NDUFS7, NECAB2, NECAP2, NECTIN4, NEDD9, NEFL, NEFM, NEK1, NEK3, NELL1, NELL2, NEMP2, NEURL1, NEXN, NFASC, NFIA, NFIB, NFIC, NFKB2, NFKBIA, NFKBID, NGEF, NGFR, NHLH1, NHLH2, NID1, NIPSNAP3B, NKAIN2, NLGN1, NLRC5, NME6, NMNAT1, NMNAT2, NOC4L, NOG, NOL4L, NOL8, NOP14, NOP16, NOP53, NOVA2, NPAS1, NPL, NPM3, NPTX2, NPTXR, NQO1, NR1D2, NR1H2, NR2E1, NR4A1, NR4A2, NR4A3, NRBP2, NRG2, NRIP2, NRIP3, NRP1, NRXN2, NRXN3, NSD2, NT5DC3, NT5E, NT5M, NTM, NTRK2, NTS, NUBPL, NUDT10, NUDT11, NUDT9, NUP35, NUP54, NUP58, NXPE3, NYAP1, OARD1, OAS3, OCEL1, ODAD2, ODAD4, ODC1, OGFOD1, OGFRL1, OIP5, OPTN, ORAI3, ORC1, OSBP2, OSBPL7, OSGEP, OSTC, OTUD1, OTX1, OVGP1, OXA1L, OXCT1, OXTR, P2RX2, P2RX4, P3H1, P3H4, P4HA1, P4HTM, PABIR1, PACSIN1, PADI2, PAGR1, PALM, PALM3, PAMR1, PANK1, PANX2, PAOX, PAPSS1, PAQR3, PAQR6, PAQR7, PARD6A, PARG, PARM1, PARP10, PARP11, PARP12, PARP14, PARP4, PARVB, PATL1, PBK, PCCB, PCDH11X, PCDH9, PCDHB13, PCDHB14, PCDHB15, PCDHB2, PCGF6, PCID2, PCIF1, PCK1, PCNX1, PDE11A, PDE1A, PDE3B, PDE9A, PDGFA, PDGFRA, PDIA5, PDIK1L, PDK1, PDK4, PDLIM1, PDLIM5, PDSS2, PDXK, PDZD4, PELI3, PER2, PEX19, PFKP, PGAM1, PGBD5, PGK1, PGLS, PGM1, PGPEP1, PHC3, PHF12, PHF19, PHF20, PHF7, PHLDA1, PHLDA2, PHPT1, PHTF1, PHYH, PHYHD1, PIANP, PIAS4, PIGF, PIGL, PIGU, PIH1D1, PIK3C2A, PIK3CB, PILRB, PINX1, PIP4K2A, PIP4P2, PITHD1, PITPNA, PITPNC1, PKNOX1, PLA2G4A, PLA2G7, PLAC1, PLAGL2, PLCB3, PLCB4, PLCL1, PLD1, PLD2, PLEKHA1, PLEKHA2, PLEKHA4, PLEKHA8, PLEKHB2, PLEKHG6, PLEKHJ1, PLEKHM3, PLGRKT, PLOD2, PLPP5, PLPPR3, PLPPR4, PLS1, PLS3, PLSCR1, PLSCR4, PLXNC1, PM20D2, PMAIP1, PMEL, PMEPA1, PMP22, PMVK, PNMA2, PNPLA2, PNPLA7, PNPO, PODXL, POFUT3, POLB, POLM, POLR3GL, POLR3K, PON2, POP1, POP5, PORCN, POSTN, POU3F2, PPARA, PPARGC1A, PPIC, PPIL1, PPL, PPOX, PPP1R11, PPP1R12C, PPP1R14C, PPP1R15B, PPP1R2, PPP1R9A, PPP2R2A, PPP2R3C, PPP3CB, PPP3R1, PRAC2, PRDM15, PRDM2, PRELID3B, PRICKLE1, PRKAA1, PRKACA, PRKAR2B, PRKCA, PRKD2, PROCA1, PROM1, PROX1, PRPF31, PRPF8, PRPS1, PRR12, PRR13, PRR22, PRRC2B, PRRG4, PRRX1, PRSS12, PRSS23, PRSS8, PRTFDC1, PRUNE2, PSAT1, PSD, PSKH1, PSMB10, PSME1, PSMG4, PSPC1, PSTPIP2, PTBP2, PTCH2, PTCHD4, PTDSS2, PTGFRN, PTGS1, PTGS2, PTK2B, PTP4A1, PTPDC1, PTPN12, PTPN14, PTPN18, PTPN9, PTPRD, PTPRE, PTPRM, PTPRS, PTPRZ1, PTRH1, PTX3, PUDP, PXMP2, PYGL, QKI, QPCTL, QTGAL, RAB11FIP5, RAB1A, RAB21, RAB26, RAB27B, RAB36, RAB3A, RAB3B, RAB3IP, RAB5B, RAB8B, RABGGTB, RALGAPA1, RAP2A, RAP2B, RAP2C, RAPGEF1, RARB, RARG, RASGEF1B, RASGEF1C, RASGRP2, RASL10A, RASSF3, RASSF9, RBBP7, RBBP9, RBFOX2, RBIS, RBM24, RBM33, RBM39, RBM43, RBPJ, RBPMS2, RCBTB2, RCC1L, RCCD1, RCN2, RECQL4, REEP2, REEP3, RELL1, RERE, RET, RETSAT, REX1BD, RFX2, RFX6, RFXAP, RGL1, RGS16, RHBDD2, RHBDF1, RHBDF2, RHBDL1, RHD, RHOB, RHOQ, RHOU, RIBC1, RIDA, RILPL1, RIMOC1, RIMS2, RMDN2, RMND5B, RNASEL, RNF122, RNF125, RNF130, RNF144A, RNF44, RORA, RPL7L1, RPP40, RPRM, RPS19BP1, RPS27L, RPS9, RPUSD3, RRAGD, RRH, RRP12, RSAD1, RSAD2, RSPH3, RSRC2, RSU1, RTCA, RTL8A, RUSC2, RUSF1, RWDD2B, RXRB, S1PR1, S1PR3, SACM1L, SAMD13, SAMHD1, SAP30BP, SAR1A, SAR1B, SAT1, SATB2, SCAF1, SCAI, SCAMP4, SCARB1, SCD5, SCLY, SCN3A, SCN8A, SDCBP, SDF2, SDHAF3, SDK2, SDSL, SEC61G, SELENOO, SELL, SEMA3A, SEMA3C, SEMA4A, SEMA4C, SEMA6D, SENP7, SEPTIN3, SEPTIN6, SERAC1, SERINC1, SERPINE2, SERPINF1, SERPINI1, SESN2, SETD1A, SETD1B, SETD2, SEZ6L2, SF3A2, SF3B5, SFPQ, SFRP2, SFXN2, SGCB, SGCE, SGF29, SGK1, SGMS2, SH2D3A, SH3BGRL3, SH3PXD2B, SH3RF1, SH3YL1, SHANK2, SHARPIN, SHC2, SHCBP1, SHF, SHKBP1, SHMT2, SHROOM1, SIDT2, SIGMAR1, SIPA1, SIPA1L3, SIRT5, SIRT6, SKIC8, SKIDA1, SLAIN1, SLC10A5, SLC16A2, SLC16A3, SLC16A6, SLC16A8, SLC18B1, SLC22A17, SLC25A10, SLC25A11, SLC25A30, SLC25A43, SLC27A5, SLC27A6, SLC2A3, SLC30A2, SLC30A6, SLC35A2, SLC35A3, SLC35B2, SLC35B4, SLC35E3, SLC35E4, SLC35F3, SLC35G1, SLC37A3, SLC38A3, SLC39A10, SLC39A13, SLC43A1, SLC44A2, SLC44A5, SLC47A1, SLC4A3, SLC4A4, SLC66A3, SLC67A1, SLC68A1, SLC6A16, SLC6A8, SLC8A1, SLC9A1, SLC9A9, SLF2, SLFN5, SLIT3, SLITRK6, SMAD5, SMAD6, SMAD7, SMAD9, SMARCA2, SMCHD1, SMDT1, SMG6, SMIM10, SMIM11, SMIM19, SMIM45, SMOC1, SMPD1, SMYD2, SNAI2, SNAP23, SNAP91, SNAPC1, SND1, SNF8, SNRNP70, SNRPA1, SNUPN, SNX24, SOAT1, SOCS2, SOCS3, SOCS5, SOCS7, SORD, SOS2, SOSTDC1, SOWAHA, SOX2, SOX5, SP5, SP6, SP9, SPAG1, SPAG16, SPATA18, SPATA24, SPCS3, SPEN, SPHK1, SPICE1, SPIN2B, SPINK2, SPINT1, SPIRE2, SPOP, SPOPL, SPP1, SPPL2B, SPRED1, SRCAP, SRP9, SRRM3, SRSF4, SRSF8, ST6GALNAC4, STAC, STAC2, STAT1, STAT4, STAT5B, STC1, STK10, STK26, STK32C, STK33, STK35, STK38L, STOML2, STOX1, STS, STUM, STX1B, STX2, STX3, STX5, STX8, STXBP2, STYK1, STYX, SUGP2, SULF1, SUMF2, SUN2, SURF1, SUSD2, SUSD4, SWAP70, SYNGR1, SYNGR3, SYNJ1, SYNM, SYP, SYT1, SYT11, SYT13, SYT6, SYTL1, SYTL4, TAF12, TAF15, TAF4, TAF7L, TAGLN2, TAPT1, TARS2, TAS1R3, TBC1D16, TBC1D2, TBC1D22A, TBC1D25, TBCD, TCAIM, TCEA2, TCEAL7, TCEANC, TCF7L2, TCFL5, TCIM, TCP10L, TCTA, TCTN1, TDP1, TEAD1, TECTA, TEFM, TERF2IP, TERT, TEX261, TFAP2A, TFAP2C, TGDS, THBS1, THEM4, THEM6, THNSL1, THSD4, TIAM1, TIMM8A, TIMMDC1, TIMP3, TK2, TLCD5, TLE3, TLR1, TLR10, TLX3, TM6SF1, TM9SF1, TMBIM4, TMC7, TMCO4, TMED5, TMED7, TMEFF1, TMEFF2, TMEM106C, TMEM107, TMEM116, TMEM120B, TMEM123, TMEM129, TMEM132A, TMEM132E, TMEM141, TMEM143, TMEM145, TMEM14B, TMEM14C, TMEM150A, TMEM151A, TMEM151B, TMEM161B, TMEM163, TMEM168, TMEM198, TMEM214, TMEM218, TMEM231, TMEM242, TMEM245, TMEM260, TMEM263, TMEM31, TMEM38A, TMEM41A, TMEM44, TMEM45A, TMEM59L, TMEM62, TMEM63C, TMEM69, TMEM92, TMPRSS2, TMTC1, TMX1, TMX4, TNC, TNFAIP3, TNFRSF10D, TNFRSF9, TNFSF4, TNKS2, TNNT1, TNRC18, TNRC6B, TNRC6C, TNS1, TOB2, TOMM34, TOP2B, TOR4A, TOX, TP53I3, TP53INP1, TP53INP2, TPD52L2, TPGS2, TPPP, TPRN, TRAPPC6A, TRIAP1, TRIB1, TRIM22, TRIM66, TRIM68, TRIM74, TRIM9, TRIP4, TRMT61B, TRNP1, TROAP, TRPC4, TRPM4, TRPV2, TRPV6, TRUB1, TSC22D2, TSC22D3, TSEN15, TSEN2, TSLIG1, TSPAN10, TSPAN11, TSPAN2, TSPAN3, TTC12, TTC3, TTC39A, TTC7B, TTC9, TTF2, TTK, TTL, TTLL4, TUB, TUBA1C, TUBB2A, TUBB2B, TUBB6, TXNDC9, TXNRD1, TXNRD2, TYSND1, U2AF1, U2AF2, UAP1, UBA5, UBAC1, UBB, UBE2E2, UBE2QL1, UBE2R2, UBE2W, UBE3C, UBLCP1, UBN1, UBR7, UBXN11, UBXN8, UFSP2, UGCG, UGGT2, UGT3A2, ULBP2, ULK1, ULK2, UNC13B, UNC5A, UNC5CL, UNG, UNK, UNKL, UPP1, URM1, UROD, USP2, USP37, USP4, USP46, USP49, USP53, UXS1, VAMP2, VARS1, VASH2, VCPKMT, VGLL4, VIM, VIPR1, VN1R1, VPS26C, VPS35L, VPS4B, VRK1, VRK3, VSIG10, VSIR, WARS2, WASF3, WBP1L, WBP2, WBP4, WDR1, WDR11, WDR36, WDR54, WDR70, WDR76, WFS1, WIF1, WIPF2, WNT11, WNT16, WNT5A, WNT7B, WSB1, WSB2, WWC2, WWC3, XBP1, XPC, XPR1, XTBD1, XYLB, YAE1, YBX3, YIF1A, YIPF3, YJEFN3, YPEL3, YTHDF1, ZBED11, ZBED8, ZBTB4, ZBTB7A, ZC3H11A, ZC3H12B, ZC3H6, ZC3H7A, ZCCHC12, ZCCHC4, ZCWPW2, ZDHHC13, ZDHHC16, ZFAND2B, ZFP14, ZFPL1, ZFPM1, ZIC2, ZMYND11, ZNF117, ZNF132, ZNF197, ZNF219, ZNF221, ZNF229, ZNF25, ZNF266, ZNF326, ZNF367, ZNF423, ZNF428, ZNF451, ZNF501, ZNF510, ZNF512B, ZNF513, ZNF532, ZNF559, ZNF587B, ZNF593, ZNF629, ZNF649, ZNF655, ZNF678, ZNF697, ZNF704, ZNF711, ZNF74, ZNF782, ZNF784, ZNG1A, ZNG1B, ZNRF1, ZP3, ZSWIM5, ZSWIM8, ZYG11B
Column: supp_gkv194_nar-00200-a-2015-File004.xlsx-S3-Unnamed_12
Caption: SUPPLEMENTARY DATA

Genes (72): ABI1, ACOX1, ADD1, CD46, CD47, CD59, CENPN, CLASP1, CRAMP1, CREBZF, CRK, DCAF6, DMKN, EHMT2, EIF4G3, FAM13B, FAM3A, FDXR, FLNB, FUZ, FYN, GANAB, GK5, GNAS, GOLGA4, GSK3B, HDAC7, HMGN3, INO80C, ITGB3BP, JADE1, KAT2A, KAT2B, L3MBTL3, LAMP2, MADD, MAPK8IP3, MPI, MRPL52, MTHFD2, NAP1L1, NIN, NT5C3A, OS9, PDLIM4, PFN2, PHF14, PHF19, PICALM, PKM, PLOD2, R3HDM1, RBM39, RNF41, RPAIN, RPS24, SF1, SINHCAF, SRSF1, SRSF10, STAU1, STX16, TAF5L, TERF1, TFIP11, TPM1, TPM3, TSC2, UPF3B, VAMP1, YIPF1, ZFAND1
Column: supp_gkv194_nar-00200-a-2015-File004.xlsx-S4-PCR_primers
Caption: SUPPLEMENTARY DATA

Genes (30): ALG9, ATP5MG, CHD1, CMPK1, CPSF6, DCUN1D5, DGAT1, GSTM3, HDAC2, HNRNPDL, LRPAP1, MAP2, MKI67, MORF4L2, MTCH2, NAA38, OXNAD1, PEX16, PGP, PLRG1, PRDM4, PSMA5, PSMF1, RPL13A, SF3B3, SNRPD3, SPAG9, TIMM50, TPR, UCK2
Column: supp_gkv194_nar-00200-a-2015-File004.xlsx-S6-List_of_APA_sites_influenced_by_U2AF35_depletion_by_APA_category
Caption: SUPPLEMENTARY DATA

Genes (65): ABCC5, AK2, ANKRA2, ANKS6, AP1S2, ASRGL1, BAX, BCL11A, BORCS8, CAPRIN1, CHRNA5, CNTLN, COQ4, DEF8, DIDO1, DIP2A, EIF2B3, ELK4, ERBB3, FBXO22, FGFR1OP2, FKBP1A, GPSM1, GRAMD1A, HECTD2, HM13, HPS1, IGSF1, INF2, IP6K2, ITPR3, JADE1, JMJD6, LARP1B, MAPDA, MCPH1, MICAL3, MSL1, MVB12B, NF1, NR2C1, PDCD2, PDK2, PHF19, PLPP5, PML, PPHLN1, PPM1A, PPP2R5C, PRMT2, PYGL, RPP30, RUFY3, SANBR, SLC39A3, SLC6A15, SLIT2, TAF5L, THEM4, TMEM8B, TTC14, TUBGCP5, WWP2, ZMYM3, ZXDC
Column: supp_gkv194_nar-00200-a-2015-File004.xlsx-S6-Unnamed_2
Caption: SUPPLEMENTARY DATA

Genes (51): ABCC5, AGAP3, ANTXR1, AP1S2, ASCC3, ATP2C1, ATRN, AZI2, CDV3, CENPN, CHM, DCBLD1, DMKN, DTNA, GLS, H2AZ2, IFNAR1, ILF3, IP6K2, IQSEC2, KIF1B, LAMP2, LEPROTL1, MELTF, MMD, MSI2, MTERF4, NBL1, NECTIN2, NECTIN3, NOVA1, NPM1, OBSL1, PABIR2, PAFAH1B2, PHF14, POLR1D, PPM1B, PRDM2, RABGAP1L, RBMX, RPL28, SEC22C, SKP2, SPECC1, SRCIN1, SRSF10, TAF9, TMPO, UNK, ZNF226
Column: supp_gkv194_nar-00200-a-2015-File004.xlsx-S6-Unnamed_6
Caption: SUPPLEMENTARY DATA

Genes (130): ALG9, ANKHD1, ANP32E, APTX, ARFIP2, ARHGAP8, ARMC8, ARMCX5-GPRASP2, ATP10D, ATP5IF1, ATXN7L3, B4GALT3, BBS2, BEX3, BUB3, CAND2, CASP8, CCNQ, CDV3, CENPV, CFLAR, CHD3, CHD4, CIRBP, CLINT1, CNOT3, COPA, COPS3, CREM, CTNNAL1, CYP2R1, DAB2IP, DAXX, DOCK1, DPH2, DYNLL1, DYRK1B, ENAH, ESYT1, EXTL2, FBXL19, FKBP1B, FMR1, GATAD2A, KIAA1549, KMT2C, LMO7, MAGED4, MAGED4B, MAP4, MAPKAPK2, MARF1, MARK3, MATR3, MECR, MED24, MEF2C, MEIS3, MIEF1, MORF4L2, MSANTD2, MTO1, MYL6B, NEO1, NIF3L1, NPAS1, NUSAP1, PABIR2, PAFAH1B2, PDCD6IP, PHF14, PHKB, PON2, PORCN, PPIL2, PPT2, PRPF40A, PSIP1, PSMD11, PTBP2, RANBP10, RBM33, RBM6, RNF44, RPLP0, RPS6KA4, SCARF2, SDF4, SEC22C, SECISBP2, SERF2, SETD5, SF1, SGSM2, SKIC2, SKP2, SLC35H1, SLTM, SMARCA1, SMPD4, SMTN, SNX13, SPAG5, STARD9, STAU1, SULT1A1, SUPT20H, TBC1D7, TEX2, TGFBR1, TMEM120A, TMEM54, TMEM63B, TNPO2, TOPBP1, TRMT44, TRMU, TROAP, TTK, TUT4, UBR5, VARS2, VPS13D, YY1AP1, ZDHHC4, ZNF197, ZNF37A, ZNF544, ZNF584, ZWILCH
Column: supp_gkv194_nar-00200-a-2015-File004.xlsx-S7-Alternative_3_splice_sites_influenced_by_U2AF35_depletion
Caption: SUPPLEMENTARY DATA

Genes (31): AKT1S1, ARFIP1, BANF1, CLN6, CRK, CUL7, CWC25, DMKN, FDXR, FUZ, HMGN3, HSD17B10, IARS1, KAT2A, KAT2B, MADD, MSH5, NAP1L1, PAQR6, PAXBP1, PCF11, PDS5B, PIDD1, PRNP, PSMC5, R3HDM1, RBBP7, SEC31A, SLC6A8, TATDN2, TRAFD1
Column: supp_gkv194_nar-00200-a-2015-File004.xlsx-S8-Alternative_5_splice_sites_influenced_by_U2AF35_depletion
Caption: SUPPLEMENTARY DATA

Genes (168): ABI1, ACOX1, ADD1, ADD3, ANK3, ANKHD1, APPL2, ARHGAP17, ARMC8, ATP5F1E, ATP5IF1, ATP5MK, ATXN7L3, AZIN1, BACE1, BAX, BAZ2B, BCOR, BEX3, BORCS8, BRD2, CAMTA1, CAPN7, CD164, CD46, CD59, CDC25A, CENPE, CFAP68, CHEK2, CIRBP, CLASP1, CRAMP1, CRYZ, CSDE1, DCAF6, DEPDC1, DMKN, DMPK, DMTF1, DYNLL1, EHMT2, EIF4G3, ELP2, EMC10, ENOSF1, ENSA, ENTREP3, ERBB3, ESYT1, EXTL2, FAIM, FAM13B, FAM3A, FANCB, FLNB, FYN, GALE, GANAB, GK5, GLT8D1, GOLGA4, GSK3B, HDAC7, HM13, HPS1, HSF2, IFNAR1, INO80C, KIF21A, KRIT1, KYAT3, L3MBTL3, LAMTOR3, LAS1L, MADD, MAP4K4, MAPK8IP3, MAPKBP1, MBIP, MITD1, MORF4L2, MRPL33, MRPS18C, MTERF4, MTHFD2, NBL1, NFASC, NPEPL1, NPTN, NSMF, NT5C3A, OFD1, OS9, PATL1, PCBP2, PDCD10, PFKL, PHF10, PHF20, PICALM, PIN1, PLOD2, PLRG1, PPHLN1, PPP1R12A, PPP6R2, PSMD11, PTGR2, R3HDM1, RADX, RBBP7, RBIS, RBPJ, RCE1, REPS1, RHOT1, RNF41, RNPC3, ROBO1, RPLP0, RPP14, RPS24, SCMH1, SDF4, SEC31B, SERF2, SFXN2, SIAE, SLAIN1, SMARCD3, SPOP, SSBP3, STAU1, STRADA, SUGT1, TAF6, TERF1, TFIP11, THBS3, THYN1, TIA1, TMEM106C, TMEM126B, TNPO2, TNRC6A, TPD52L2, TPM1, TPM3, TROAP, TSC2, UBP1, UBQLN1, UCHL5, UPF3B, USP28, VARS2, WDR27, YIPF1, ZDHHC4, ZFAND1, ZNF195, ZNF207, ZNF37A, ZNF410, ZNF653, ZNG1A, ZSWIM8
Column: supp_gkv194_nar-00200-a-2015-File004.xlsx-S10-Internal_exons_influenced_by_U2AF35_depletion
Caption: SUPPLEMENTARY DATA

Paper: PMC4402522 (part 3 of 4)
